Source: Rummagene, which extracts columns of genes from supplementary tables. Genes are given as human symbols even where the study used another organism, and not in the table's order.

Genes (98): SOX9, EDNRB, BAMBI, LGALS3, GPM6B, ITGB8, GLIS3, ZIC2, OBSL1, PSAP, TPBG, RCN1, ZBTB20, BOC, LIFR, TGIF1, ATP1A2, GPC4, EMP3, DKK3, SOX6, FABP7, MRC2, FLNA, ADAM9, ID3, TMBIM6, CYSTM1, ANXA5, EGR1, FAT1, PTGDS, ITGA6, HSPB1, METRN, BAALC, SOX2, DST, GNG12, ID4, TTYH1, CNN3, UNC5B, RHOC, LTBP1, ZFHX4, NES, SDK2, VIM, ZFP36L1, PDLIM3, FSTL1, WLS, IQGAP2, HADHB, IGFBP5, IFITM3, CD99, CTNNA1, FGFR1, S100A6, DDR1, NTRK2, SLIT2, QKI, SPARC, PTPRZ1, RFX4, PSAT1, PALLD, CD9, CLU, ADGRV1, SYNE2, CHPF, PTN, FZD3, CXCR4, PEA15, TIMP2, PLAAT3, RSPO3, PLTP, ANXA2, PON2, B2M, TNC, WWTR1, CANX, SPARCL1, PLP1, CRYAB, SLC1A3, MSX2, HTRA1, SAT1, ATP1B2, HES1
Column: 41467_2021_24358_MOESM8_ESM.xlsx-cell_type_signature-tRG_n
Caption: of embryonic prefrontal cortical cell types (Fig. 1d; Fig. S1I, J; and Supplementary Data **5**)  Supplementary data 5

Genes (98): IQGAP2, SEMA5A, FABP7, SYNE2, HEY1, FUT9, FZD8, CDCA7L, HOPX, CA12, GATM, LTBP1, COL11A1, ATP1A2, ID3, LRIG1, LHX2, CKB, SDCBP, ID4, ETV1, ZBTB20, GPM6B, PAX6, FAM181B, PSAT1, SALL1, SCRG1, F3, NCAN, GLI3, VIM, PEA15, FAM107A, SOX2, CD9, GNAI2, CDON, SYNM, C1QL1, ADGRG1, MLC1, MYO10, ID2, LRRC3B, TNC, SLC16A1, LIPG, NES, LIFR, MSX2, SLC35F1, EFNB2, TMEM131, HMGN3, LIX1, PTPRZ1, SEPTIN11, POU3F3, ZFHX4, CREB5, EZR, PON2, ENO1, HADHB, NOTCH1, BCAN, PTN, CLU, SFRP1, GLUL, NUDT4, QKI, ATP1B2, EDNRB, MSI2, SOX9, PREX1, SLC1A3, AIF1L, FZD3, NOTCH2, SAT1, DOK5, PAG1, CNN3, SEPTIN9, METRN, TTYH1, SCRN1, TCIM, GNG5, GPC4, PLPP3, CSPG5, DBI, SOX6, LRP4
Column: 41467_2021_24358_MOESM8_ESM.xlsx-cell_type_signature-vRG_n
Caption: of embryonic prefrontal cortical cell types (Fig. 1d; Fig. S1I, J; and Supplementary Data **5**)  Supplementary data 5

Genes (100): RPL29, FTH1, RPLP2, RPL12, RPL28, EEF1B2, RPS24, RPS3A, RPL14, EEF1A1, RPS27, RPL23A, RPL18A, RPL24, VIM, RPS19, RPLP0, MT1H, RPL6, RPL9, RPL30, RPL41, SERF2, GAPDH, RPS16, RPL10A, LENEP, PCP4, RPL32, RPL26, RPL22, RPS12, RPL21, RPS14, COX7C, RPLP1, CRYAB, IGFBP2, RPSA, RACK1, RPL10, MT1E, IGFBP7, RPS2, RPL8, RPL35, RPL15, CD63, RPL37, IL31RA, FTL, ACTG1, RPS10, RPS28, RPS13, RPL18, HSP90AB1, RPL3, RPS5, RPL36, RPS21, ATP5F1E, RPS15A, LY96, RPS15, RPL34, TTR, CXCL14, TPT1, FAU, YBX1, RPL35A, RPL19, RPL38, EIF1, GSTP1, RPS25, NPM1, RPL7A, RPL27A, RPL5, TMSB4X, RPS9, RPS29, RPS3, RPL37A, RPS27A, NACA, RPS23, RPL11, PMCH, RPL27, RPL39, MT1G, RPS6, RPL13, RPS4X, RPS7, RPS18, RPS8
Column: 41467_2021_24358_MOESM7_ESM.xlsx-cluster_signatures-0_n
Caption: were consistently present in all case- and control-derived organoids (Fig. S1H and Supplementary Data **4**)  Supplementary data 4

Genes (99): MARCKSL1, GPM6A, STMN2, AFDN, BASP1, FNBP1L, STMN1, THSD7A, CD24, CRMP1, C11orf87, PODXL2, SOX11, EFNB2, OLFM1, TTC9B, ATP1A3, MLLT11, RCAN1, BZW2, GAP43, ELAVL3, PALMD, RTN4, DOP1B, KIF5C, MAPT, TUBB2A, RAB3A, MYT1L, NSG2, BEX1, SRGAP1, PTPRO, TAGLN3, JPT1, RTN1, CPE, MAP1B, CALM1, CHD3, EVL, CSRP2, CLMP, CDK5R1, GSTA4, SYT1, ATCAY, EIF1B, MN1, TCF4, NEUROD6, DPYSL3, PPP1R14B, NETO2, TUBA1A, UCHL1, TMSB10, SCG3, PCSK1N, TBR1, ARK2C, DCX, EPHA4, PKIA, NCAM1, NEUROD2, ARPP21, SLA, ENC1, GRIA2, NRXN1, TSPAN13, AMER2, BCL11B, ZEB2, MEIS2, INA, ADRA2A, PBX1, MAP2, CELF2, VCAN, CEP170, PAFAH1B3, CAMK2N1, CADM2, NSG1, LIMCH1, LMO3, SOX4, CELF3, SBK1, ELAVL4, SEZ6L2, PRDM8, TUBB2B, RBFOX2, STMN4
Column: 41467_2021_24358_MOESM7_ESM.xlsx-cluster_signatures-1_n
Caption: were consistently present in all case- and control-derived organoids (Fig. S1H and Supplementary Data **4**)  Supplementary data 4

Genes (97): CXCL14, CLDN5, APLP2, N4BP2L2, TIMP3, PCP4, FKBP10, CCN2, FSTL1, GJA1, LMAN1, COL11A1, BST2, ECEL1, FGFR2, WSB1, TRPM3, RRBP1, CD46, VEGFA, COL4A5, EFHC1, IER3, IGFBP2, PMCH, ID1, SLC7A8, ZFYVE16, RARRES2, AQP1, SULF1, LAMB1, PABPN1, ADAMTS1, CALD1, COLEC12, WLS, LUC7L3, COL4A6, DENND2B, ZFP36L2, CD9, IFITM3, PNN, ARHGAP29, TAGLN, ITM2B, SERPINH1, SERPINF1, BMP4, PNISR, AHI1, FOS, TTR, MEST, DYNC2I1, TPBG, FLNA, MSI2, NKTR, BCAM, SPARC, TSHZ2, SLC2A1, CCN1, SYNE2, COL18A1, CLU, PDGFRB, CP, SLC4A5, BSG, HTR2C, HES1, STIM2, LGI1, VMP1, SLC5A3, CFAP70, COL9A2, IGFBP7, F3, RSRP1, CD63, EGR1, AHNAK, COL6A2, APOE, CPXM2, RBM39, FGFR1, COL6A1, LAMA5, PRTG, TPM1, DDX17, LENG8
Column: 41467_2021_24358_MOESM7_ESM.xlsx-cluster_signatures-2_n
Caption: were consistently present in all case- and control-derived organoids (Fig. S1H and Supplementary Data **4**)  Supplementary data 4

Genes (99): SSBP2, ARMH4, GUCY1A1, SEZ6, CTNND2, CAMK2N1, AFDN, PCLO, THSD7A, GABRB2, PAK5, GABRG2, SLA, MEF2C, DOK6, ARHGAP20, GPM6A, NEUROD2, NEUROD6, FOXG1, CELF2, TRMT9B, CALM1, MAPT, RCAN1, NBEA, VSNL1, NFIB, SOX5, DPF1, GNAI1, CNTNAP2, NRN1, EMX1, TTC9B, SOX4, BCL11B, LPL, BASP1, RAB3A, RBFOX2, GPR22, SCG3, PRDM8, CELF4, GNAO1, CACNA1A, ABRACL, DAAM1, RTN4, GRIA2, PBX1, CADM2, ARPP21, MAP1B, GRIN2B, ACVR2A, PDE1A, CAMKV, ATP1A3, NFIA, CDH7, NRXN1, NELL2, SYT1, NSG2, SCN3B, PODXL2, XPR1, FEZF2, CYRIA, MYT1L, RTN1, GLCCI1, SNAP25, KIF5C, MGLL, CTTNBP2, CHD3, RORB, CRMP1, CAMK2B, CPE, LRRC7, BCL11A, KAZN, ZBTB18, SLC17A7, LMO3, KIDINS220, THRA, LMO7, CSRNP3, LINGO1, TBR1, BACH2, B3GAT1, SCG5, ELAVL3
Column: 41467_2021_24358_MOESM7_ESM.xlsx-cluster_signatures-3_n
Caption: were consistently present in all case- and control-derived organoids (Fig. S1H and Supplementary Data **4**)  Supplementary data 4

Genes (97): CNTNAP2, SOX5, DOK6, SNCA, CALM1, PDE1A, SLC17A7, SLA, ZBTB18, CRMP1, TUBA1A, ARG2, EEF1A2, SSBP2, STMN1, ELAVL3, CAMKV, THSD7A, AMER2, GAP43, GUCY1A1, ZEB2, CHD3, MAP1B, SYT1, RTN1, GNAO1, DRAXIN, CDK5R1, JPT1, CLMP, CELF2, EPHA4, SPTAN1, LINGO1, BHLHE22, ELAVL4, TBR1, GPM6A, NSG2, CEP15, TTC9B, DCX, BCL11A, ATP1A3, TMSB10, NSG1, B3GAT1, SCG3, KIF5C, JPH4, NRXN1, SEZ6L2, CADM2, PRDM8, MAPT, GNAI1, ABRACL, MGLL, NFIB, SLC1A2, CELF4, TCF4, NRN1, ARPP21, CSRP2, SBK1, GRIA2, RBFOX2, NEUROD2, CEP170, PAFAH1B3, BEX1, NELL2, CYRIA, MYT1L, FEZ1, THRA, NEUROD6, PODXL2, BCL11B, ST18, SOX4, EMX1, ANK3, CAMK2N1, BZW2, RAB3A, AFDN, MLLT11, STMN2, RUNX1T1, NEUROG2, CD24, FOXG1, FEZF2, BASP1
Column: 41467_2021_24358_MOESM7_ESM.xlsx-cluster_signatures-4_n
Caption: were consistently present in all case- and control-derived organoids (Fig. S1H and Supplementary Data **4**)  Supplementary data 4

Genes (59): TXNIP, GADD45B, PIGL, UQCC4, RPL36AL, SYF2, PCF11, EID1, ARK2C, VAMP2, POP7, TSPYL2, TAF7, BLOC1S4, TMA7, SEPHS2, BEX2, ATXN7L3B, PEX39, EIF4A2, NSMCE3, MT-ND2, RSRP1, KRT10, INTS6, EPM2AIP1, IER2, SMIM10L1, TRA2B, PNN, DYNLT2, BRD2, VGF, PLCG2, H2AZ1, TRMT112, CCNL1, MRFAP1, SLC38A2, IER5L, NCBP2AS2, CSKMT, C1orf35, TBCC, UTP3, CNBD2, MT-ND5, BEX1, EIF5, EID2B, H3-3B, ZNF830, IMP3, SERTAD1, HEXIM1, TRMT10C, UBE2S, SCAND1, EIF1
Column: 41467_2021_24358_MOESM7_ESM.xlsx-cluster_signatures-5_n
Caption: were consistently present in all case- and control-derived organoids (Fig. S1H and Supplementary Data **4**)  Supplementary data 4

Genes (97): FABP7, RPL5, RPL18A, VIM, RPS24, ZFP36L1, GAS1, TCIM, RPS6, RPS23, RPL30, RPL13, NACA, TSPO, PHGDH, SEPTIN11, EZR, LHX2, NOP53, HES4, RPL19, RPL8, ID2, GPM6B, PAX6, RPS8, GNG5, PTPRZ1, PTN, DACH1, PLAGL1, RPL36, HMGN3, PSAT1, RPL10, RPL7A, NAP1L1, ID4, QKI, EMX2, RPS3, RPL11, DOK5, RPS12, RPL32, RACK1, RPS15, RPL6, RPS7, RPL29, CKB, GPC1, ACTG1, SOX9, CDON, RPS19, RPS9, RPL3, IQGAP2, CREB5, SOX2, RPL18, GNAI2, RPS3A, SOX3, RPS15A, SFRP1, RPS27, CCND2, INTU, MYO10, IGFBP2, MPPED2, RPL10A, ENO1, EEF1D, GLUL, RPS14, RPSA, POU3F3, HES5, SLC1A3, VCAN, GLI3, NOTCH1, ID3, SYNE2, RPS2, RPLP0, TTYH1, RCN1, HEY1, RPL14, ZBTB20, RPL12, LDHB, PON2
Column: 41467_2021_24358_MOESM7_ESM.xlsx-cluster_signatures-6_n
Caption: were consistently present in all case- and control-derived organoids (Fig. S1H and Supplementary Data **4**)  Supplementary data 4

Genes (99): SLC13A4, TIMP3, PDLIM2, EEF1A1, ABHD2, CYP27A1, CD63, CLIC6, CRTAP, ECEL1, CLDN5, CDO1, VAT1L, SERINC5, FGFR2, CA2, SERPINH1, TPT1, SLC7A8, OTX2, KRT8, OSBPL1A, BST2, PABPC1, RPLP1, KRT18, FSTL1, CIMAP3, PHACTR2, PCP4, CCND1, TTR, LAMA5, PLXDC2, CRABP2, BMP7, HTR2C, SPATS2L, RAB11FIP1, ATP11C, BCAM, SERPINF1, ZFP36L2, PDGFRB, PLS3, KLHDC8B, TBL1X, SLC5A3, CNKSR3, SLC15A4, GJA1, SLC35F5, HSPB1, LITAF, CTSD, NPC2, GSN, LAYN, AQP1, EMX2, MAF, GPNMB, MRPS6, LAMB1, IGF1, CXCL14, COL18A1, SLC2A1, IGFBP7, CYSTM1, SDC2, CPXM2, IER3, ZFYVE16, SPARC, ITM2C, COL4A5, TPD52L1, AK4, EGR1, RPL13A, FLNA, MEST, PRTG, SULF1, VEGFA, RPL41, LGI1, APOE, RBM47, CGNL1, GPC3, PDLIM5, ZFP36L1, CDKN1C, MSX1, IFITM3, TRPM3, RPL27A
Column: 41467_2021_24358_MOESM7_ESM.xlsx-cluster_signatures-7_n
Caption: were consistently present in all case- and control-derived organoids (Fig. S1H and Supplementary Data **4**)  Supplementary data 4

Genes (92): SCG3, PTMS, GNG4, CRMP1, PRDX2, TUBA1A, DLX2, SLC32A1, KIDINS220, TERF2IP, YWHAQ, GAD1, TMSB10, PAX6, INA, MEIS2, TUBB2B, TAGLN3, BASP1, ATCAY, PAFAH1B3, RUNX1T1, ZNF428, DLX6, SUMO2, BTG1, GAD2, SYT1, ARX, H3-3B, SCRT2, ETFB, BCL11A, BEX1, SOX4, H1-10, STMN4, CD24, JPT1, RND3, CEP170, SLAIN1, APC, H3-3A, TTC3, RTN1, NSG2, MPPED2, PPP1R14B, NRXN3, DCLK1, ARL4D, GRIA1, CELF4, SERTAD4, CCDC88A, ELAVL3, TMSB15A, DNAJB6, MARCKSL1, PCSK1N, SEC11C, SP8, TLE5, DCX, TSHZ1, TIAM2, SP9, SOX11, ELAVL4, MLLT11, ANKRD12, DLX5, DLX1, NREP, NSG1, FEZ1, C11orf96, GNAS, GDAP1L1, DCLK2, RBFOX2, TUBB2A, MTSS1, DPYSL3, STMN1, FNBP1L, STMN2, NNAT, MEIS3, PBX3, FOXG1
Column: 41467_2021_24358_MOESM7_ESM.xlsx-cluster_signatures-8_n
Caption: were consistently present in all case- and control-derived organoids (Fig. S1H and Supplementary Data **4**)  Supplementary data 4

Genes (95): CELF4, VAMP2, MARCKSL1, UNCX, RAB3C, NR2F1, CD24, CRMP1, RAB3A, NDN, NOVA1, TMSB15A, ZNF385D, TAGLN3, GAD2, DNER, NAP1L3, DCX, PBX3, SYT1, MAB21L1, NTM, ELAVL3, PGM2L1, PKIA, ATP1B1, SLC32A1, CAMK2N1, NSG2, CALM2, NSG1, GDAP1L1, SARAF, SCG5, TUBA1A, CRABP1, YWHAH, PODXL2, OLFM1, H3-3B, APLP1, USP11, PCDH9, STMN4, RTN4, TCEAL7, SOX11, BEX2, NR2F2, TSPAN13, STMN2, MARCKS, NREP, NCAM1, NSD3, PCSK1N, BASP1, MLLT11, UCHL1, NRXN1, TERF2IP, TUBB2A, CELF5, MEIS2, CDKN2D, NEFM, GAD1, ETFB, RUNX1T1, ATP1A3, TTC3, NEFL, GPM6A, CAMK2N2, MAP2, SBK1, ANK3, SCG3, JPT1, INA, MAPT, CXXC4, RBFOX2, RIC3, AUTS2, STMN1, TUBB2B, BEX1, RTN1, LHX1, GNG3, CSRNP3, GRIA4, SEZ6L2, BTG1
Column: 41467_2021_24358_MOESM7_ESM.xlsx-cluster_signatures-9_n
Caption: were consistently present in all case- and control-derived organoids (Fig. S1H and Supplementary Data **4**)  Supplementary data 4

Genes (99): LIFR, MRC2, NES, CALU, SPRY1, QKI, SPARCL1, TMBIM6, CLU, PLPP3, PTGDS, VIM, FZD3, COLGALT2, PSAP, HES1, HTRA1, CD9, GPM6B, PON2, WLS, SOX2, COL11A1, PEA15, ADGRG1, RSPO3, COL4A5, SEMA6A, LSAMP, OBSL1, SDK2, RSPO2, CNN3, TPBG, ITGA6, NOTCH2, APOE, CDO1, SYNE2, ATP1A2, ADD3, MSI2, CYSTM1, BMP7, PRTG, CD99, TGIF1, ZFHX4, FAM107A, SERPINH1, SLC20A1, IFITM3, EDNRB, ZBTB20, FGFR1, DDR1, PLTP, CXCR4, CHPF, FSTL1, SOX9, FBLN2, SOX6, RCN1, MASP1, TIMP2, ID4, PLAAT3, ZFP36L2, CRYAB, TTYH1, MYO10, IGFBP5, S100B, CANX, SAT1, ADAM9, SPARC, PALLD, METRN, ZFP36L1, ATP1B2, SESN3, FLNA, RHOC, GLIS3, WWTR1, MAF, ADGRV1, DENND2B, NTRK2, CTSD, ITM2B, FAT1, CTSB, PTN, PTPRZ1, LHFPL6, DST
Column: 41467_2021_24358_MOESM7_ESM.xlsx-cluster_signatures-10_n
Caption: were consistently present in all case- and control-derived organoids (Fig. S1H and Supplementary Data **4**)  Supplementary data 4

Genes (98): COPE, CAMK2N2, MORF4L2, BEX3, ATP6V0B, BEX5, TRAPPC1, LIN7B, YIPF2, APBB3, VGF, AURKAIP1, LSM3, NEFL, GNG3, CREB3, ATP6V1F, SELENOM, SCG2, INA, MT-ND2, MAP9, PSMA5, MED10, MFSD2A, PRDX5, CDKN2D, MAPT, TUBB2A, PBX3, PRELID1, CRIPT, NEFM, CYCS, SRP54, NSG2, TSPAN13, UFM1, CAMLG, BEX4, STMN2, ATCAY, SYT13, GNAS, PSMD8, GAP43, ARF1, RABAC1, TMEM208, YWHAH, SARAF, TMED3, RAB3C, PTPRN, SEC11C, BEX2, MRPL55, ATP5MC1, BASP1, NPRL2, PSMC4, SLC39A7, YIF1A, PJA2, RAB2A, SPINT2, KDELR2, MAGEH1, KRT10, SEC62, OCIAD1, MAGEF1, FAM177A1, ARF4, BEX1, CALY, COX17, SUCO, RAB3A, SRPRA, PCSK1N, ARPC3, ACBD3, NDUFAF3, CUTA, VAMP2, SEC61G, MLF2, TERF2IP, MDH1, SEC31A, ZFPL1, GPX4, STMN4, TCEAL7, TTC3, ATP6V1G2, INPP5F
Column: 41467_2021_24358_MOESM7_ESM.xlsx-cluster_signatures-11_n
Caption: were consistently present in all case- and control-derived organoids (Fig. S1H and Supplementary Data **4**)  Supplementary data 4

Genes (99): CENPM, CDCA5, PPIA, DHFR, MYBL2, H2AZ1, SNRPD1, MCM3, DUT, MCM2, SNRPG, RFC4, CLSPN, LHX2, NAP1L1, ARL6IP6, SRSF2, UHRF1, RANBP1, ATAD5, DNAJC9, FANCI, PARP1, DEK, MCM7, TOP2A, TUBB, GGCT, SMC2, USP1, ZWINT, UBE2T, MCM4, DTYMK, H2AZ2, RAD51AP1, H2AX, HMGB2, GMNN, MKI67, CENPK, CDT1, TMPO, CHEK1, PCNA, MAD2L1, PCLAF, CHAF1A, SIVA1, IDH2, TUBA1B, MCM10, RRM2, FANCA, CDK4, HELLS, SNRPB, LSM4, EZH2, SMC4, ANP32E, CENPV, DNMT1, NT5DC2, CENPW, ORC6, CENPU, RPA3, TPX2, E2F1, CARHSP1, PHGDH, RRM1, HMGB1, SRSF7, HMGN2, NASP, CENPF, CKS1B, LMNB1, NUSAP1, GINS2, ALYREF, BRCA1, NME4, HNRNPD, TYMS, UBE2C, CDK1, SRSF3, ECI1, H4C3, PRKDC, MCM5, RFC2, CENPH, ATAD2, FEN1, CKB
Column: 41467_2021_24358_MOESM7_ESM.xlsx-cluster_signatures-12_n
Caption: were consistently present in all case- and control-derived organoids (Fig. S1H and Supplementary Data **4**)  Supplementary data 4

Genes (92): TXNRD1, TPT1, SLC2A3, DDIT3, MYL12A, SLC7A11, SEC61A1, XPOT, CDKN1A, NFE2L2, TIMP3, MKNK2, SERPINE2, ANXA5, DDR2, RRM2B, TUBA1C, FTH1, SERPINH1, YBX3, XBP1, GDF15, FGF2, GPNMB, GOLGA3, IARS1, RAB32, TGIF1, EIF1, LGALS3, AARS1, PABPC1, ANXA2, AKAP12, MAFG, ZFP36L1, HERPUD1, TIMP1, HSPA9, FTL, VEGFA, SLC1A5, ADM, GADD45A, CCND1, TRIM56, P4HB, LARP6, PHLDA3, EPHA2, TKT, CEBPB, CD63, STC2, ARHGEF2, PPP1R15A, LITAF, ATF3, SQSTM1, CALU, HLA-B, SLC3A2, SRPRA, SCD, RCN1, CCPG1, LMNA, CD164, RPS27L, TNFRSF10B, NPC2, SLC2A1, SLC7A5, HSPB1, CTSD, IRS2, GOLGA4, S100A6, PDLIM3, SHMT2, CRABP2, ZMAT3, FLNA, HSPA5, S100A11, ATF5, BTG3, TRIB3, LONP1, ATF4, SESN2, PAWR
Column: 41467_2021_24358_MOESM7_ESM.xlsx-cluster_signatures-13_n
Caption: were consistently present in all case- and control-derived organoids (Fig. S1H and Supplementary Data **4**)  Supplementary data 4

Genes (100): LMNB1, CDKN3, KIF14, AURKA, HMGB3, FOXM1, H2AZ2, KIF15, TUBA1B, MKI67, SGO1, H2AZ1, PRR11, MAD2L1, TROAP, CDC20, PLK1, HNRNPA2B1, TOP2A, SMC4, BUB3, GTSE1, RAD21, CENPW, HMMR, BIRC5, VIM, DTYMK, HMGN2, AURKB, TYMS, CKAP5, DEK, ECT2, PSRC1, CDCA8, KIF22, KIF23, TPX2, NCAPG, DEPDC1, CKAP2L, CDC25B, CENPE, CKS1B, SGO2, NUSAP1, KIFC1, CKAP2, SPAG5, KNSTRN, CDK1, SMC2, MIS18BP1, CDCA3, CCNB1, KIF2C, RACGAP1, DBF4, NEK2, MXD3, HMGB2, UBE2S, HMGB1, PRC1, KIF20B, UBE2T, CCNA2, TUBA1C, TMPO, NUF2, TTK, BUB1B, CENPA, TACC3, CKS2, BUB1, KIF11, NUCKS1, SAPCD2, NDC80, KPNA2, ANP32E, ASPM, PIMREG, HJURP, KNL1, NCAPD2, H2AX, TUBB4B, CENPF, DLGAP5, ARL6IP1, MZT1, PBK, UBE2C, KIF4A, CCNB2, PTTG1, ARHGAP11A
Column: 41467_2021_24358_MOESM7_ESM.xlsx-cluster_signatures-14_n
Caption: were consistently present in all case- and control-derived organoids (Fig. S1H and Supplementary Data **4**)  Supplementary data 4

Genes (99): ADCYAP1, SCG3, TLCD3B, RUNX1T1, UCHL1, NRXN1, YWHAG, AGAP1, ETFB, TAGLN3, MAPT, CNTN2, OLFM1, GAP43, KIF1B, SOX4, MAP2, SOX11, NEFL, NCAM1, MARCKS, NOVA1, MAB21L1, YWHAH, RAB3C, GNG3, PPP1R1A, CRMP1, SBK1, DPYSL3, KLC1, NREP, TUBB2B, ZIC2, STMN2, CDKN2D, RTN1, BEX1, CD24, TCF4, PKIA, RTN4, RTN3, H3-3B, CEP170, SYT1, TUBB2A, DYNC1H1, JPT1, TUBB, NSG2, ZIC1, ELAVL2, INA, ANK3, CACNA2D1, SEZ6L2, DNER, MAP1B, CBLN1, PCSK1N, RBFOX2, NSG1, CAMK2N1, PLPPR3, PAK3, STMN4, EBF3, FNBP1L, NR2F1, CXXC5, TUBA1A, TMSB15A, ELAVL3, STMN1, MAP6, MTSS1, EBF1, MARCKSL1, TERF2IP, SSTR2, SLC17A6, KIF5C, TMSB10, UNCX, MLLT11, BASP1, ATCAY, CHD7, DACH1, NR2F2, ANK2, DCX, PTMS, NEFM, ATP1A3, DDAH2, CALM1, SUMO2
Column: 41467_2021_24358_MOESM7_ESM.xlsx-cluster_signatures-15_n
Caption: were consistently present in all case- and control-derived organoids (Fig. S1H and Supplementary Data **4**)  Supplementary data 4

Genes (98): MFNG, RND3, ELAVL4, JPT1, SRGAP3, PHC2, DDAH2, CENPV, RCOR2, MAP2, INSM1, TAGLN3, GTF2I, IER5, PRDX2, ADGRG1, SLC25A6, EMX1, CD24, KIF5C, TUBA1A, ACTB, TFDP2, RPL10, DACH1, GSE1, CCND2, PCBP4, KDM1A, MARCKS, MAP4K4, MLLT11, RBPJ, KCNQ2, SINHCAF, LHX2, FYN, AKT3, AFDN, STMN1, SETBP1, PRDX1, SHF, PGAP1, NEUROG2, NREP, MAP1B, DBN1, PPP1R14B, TMSB10, ENC1, APEX1, TMSB4X, SUMO2, NFIA, H3-3A, EOMES, TUBB, CHD7, H3-3B, EBPL, PTMA, ATP1B3, ROBO2, ARL4D, SSTR2, TLE5, SOX4, CPE, KLF13, GADD45G, TCF4, RGS16, NFIB, SOX11, NHLH1, RBFOX3, PTMS, ATP6V0E2, CBFA2T2, IGFBPL1, RCN2, EZR, HNRNPA1, MARCKSL1, NEUROD4, SLC22A23, ELAVL2, TP53I11, MYT1, TUBB2B, DDX5, HES6, MEX3A, GPC2, ACTG1, CACNA2D1, KDM5B
Column: 41467_2021_24358_MOESM7_ESM.xlsx-cluster_signatures-16_n
Caption: were consistently present in all case- and control-derived organoids (Fig. S1H and Supplementary Data **4**)  Supplementary data 4

Genes (100): ATP11C, COL6A1, IFITM2, PRNP, RPL37, ZFP36L1, EGR1, RPL35A, RPL23, CYSTM1, FGFR2, CLDN5, CYP1B1, ABHD2, ZIC1, RBP1, FOS, SPARC, ZIC4, CIMAP3, EEF1A1, NFIA, ADGRV1, IFITM3, RPL7A, NR2F2, SULF1, NTRK2, ARL4C, OTX2, WWTR1, BSG, GRM8, FAM181B, ARL4A, RPL9, BAMBI, TPM1, SERPINF1, CD9, OBSL1, KIF9, PIP5K1B, ZFP36L2, SYNE2, FOLR1, CNN2, CCN2, ATP1A2, MAF, MEST, RAB11FIP1, RPL15, RPL13A, RPL39, PBXIP1, APOE, MSX1, MGST1, SLIT2, IGFBP5, PLTP, PRTG, VAT1L, PDLIM5, TRPM3, ZIC2, IGFBP7, RPS12, IFITM1, WLS, CST3, CCN1, HSPB1, CCDC80, ENPP2, RPL34, FSTL1, RPL7, ECEL1, SERPINH1, RPS6, TPBG, COL6A2, KRT18, RPL41, RPS3A, CA2, RPS14, RPS8, ECRG4, ARHGAP29, FOCAD, LEPR, BMP7, RPL13, ACTA2, HES1, SPARCL1, COL18A1
Column: 41467_2021_24358_MOESM7_ESM.xlsx-cluster_signatures-17_n
Caption: were consistently present in all case- and control-derived organoids (Fig. S1H and Supplementary Data **4**)  Supplementary data 4

Genes (98): STMN4, CXXC5, KIF5C, EMX2, NFASC, TP73, ELAVL3, MAP1LC3A, MAP1B, CELF5, STMN2, NSG1, ATCAY, SCG3, PDE4B, INAFM1, DCC, DPYSL3, LY6H, RBFOX2, CADM2, CPE, RUFY3, BEX1, ANK3, LHX5, CACNA2D1, TUBB2A, MGAT4C, RTN4, JPT1, CRMP1, SYT1, RIPOR2, TCEAL7, CDKN2D, FSTL5, TMEM35A, ATP6V1G2, PCSK1N, MAB21L1, UCHL1, MLLT11, TERF2IP, CAMK2N1, BTG1, CNTNAP2, GNG3, SEMA6A, SEZ6L2, RAB3A, CAMK2N2, SNAP25, ATL1, PKIA, CRABP1, SAMD3, YWHAH, LRRC4C, TTC9B, NSG2, CADM1, BASP1, ELAVL2, DNER, NRXN1, PPP3CA, RTN1, INA, DUSP8, TMEM59L, PODXL2, FRRS1L, NHLH2, VAMP2, GNAO1, CDK5R1, TBR1, RELN, KLF7, GAP43, BEX2, SLC17A6, MAP2, NDRG4, FXYD6, TXN, RPH3A, SEMA3E, OLFM1, SORBS2, ETFB, PSMD14, MAPT, LHX1, BLCAP, NALF1, DCX
Column: 41467_2021_24358_MOESM7_ESM.xlsx-cluster_signatures-18_n
Caption: were consistently present in all case- and control-derived organoids (Fig. S1H and Supplementary Data **4**)  Supplementary data 4

Genes (99): COL9A1, GNG11, GALNT10, EFNB3, MEST, SDC2, PLAGL1, COL4A6, CHPF, RFX4, NLRP1, DST, JAM2, ZIC5, FLNA, ZNF521, PON2, AXIN2, MAGED1, SLC22A17, LMX1A, SPARCL1, IFITM3, FZD3, TPBG, CDO1, ALCAM, RDH10, LAMB2, SPARC, ZIC1, ADD3, IGFBP5, LMX1B, ITGA6, BAALC, DPY19L1, RFX3, FJX1, AEBP1, SEMA3C, WLS, GLIS3, CDH2, NTRK2, ANXA5, RSPO3, CCDC80, CLU, LDLRAD3, CTNNA1, ZIC4, CDH6, BAMBI, PRTG, ITM2C, RAB11FIP1, LRP10, FAM181B, CDK6, SLIT2, ZIC2, SERPINH1, FSTL1, HTRA1, PRCP, PPIC, EGR1, APLP2, ZFP36L1, CAVIN1, PLTP, MDK, PFN2, FBN2, COLEC12, GDPD2, ATP1B2, SALL3, ZFHX4, COL4A5, EFEMP1, GPC4, CTSB, CST3, LHFPL6, OTX1, VAMP5, NES, ANXA2, PDLIM3, PAMR1, PSAP, OBSL1, EMC2, PAX3, NR2F2, TLE4, PTPRD
Column: 41467_2021_24358_MOESM7_ESM.xlsx-cluster_signatures-19_n
Caption: were consistently present in all case- and control-derived organoids (Fig. S1H and Supplementary Data **4**)  Supplementary data 4

Genes (97): MGST1, ILDR2, GSN, ATP2B4, NLRP1, ATP1A2, ADGRG1, DST, ZFP36L1, HLA-A, ITGB8, CCDC80, GATM, NCKAP5, GNAI2, PAX3, TCF12, EMP3, NR2F1, APCDD1, SDK2, BTBD17, PFN2, CHPF, ST8SIA1, QKI, FLNA, NTRK2, FAT1, PIEZO2, PLP1, NR2F2, FRZB, ID4, DDR1, VIM, FGFR1, BOC, TNC, ATP1B1, KREMEN1, SOX2, LGALS3, PEA15, PSAT1, TLE1, IRX5, AHNAK, DKK3, GPM6B, RCN1, TTYH1, CXCR4, IRX3, METRN, ZIC1, LUM, MT3, NPAS3, FEZ1, CA12, SPARC, EDNRB, DRAXIN, NES, RFX4, MEIS1, PREX1, DTX4, SLC1A3, FERMT2, BAALC, PSAP, B2M, MEGF10, HTRA1, RHPN2, CRISPLD1, UBL3, LIFR, RDX, CD99, SOX9, ZIC2, GRID2, PTN, MYLK, GPC3, ADCY2, ZNF703, CD9, RHOC, ERBB4, CLU, ZNRF3, MSN, NOTCH1
Column: 41467_2021_24358_MOESM7_ESM.xlsx-cluster_signatures-20_n
Caption: were consistently present in all case- and control-derived organoids (Fig. S1H and Supplementary Data **4**)  Supplementary data 4

Genes (98): CUTA, GPX4, MAGEF1, MORF4L2, BEX2, SEC11C, PSMD8, UFM1, INA, SUCO, NSG2, DCTN3, SNU13, INPP5F, VAMP2, PCSK1N, IFT20, CHMP2A, NPRL2, EIF1, KRT10, TSPAN13, DGUOK, ATP5F1B, PRDX5, TCEAL3, CYCS, MAGEH1, GOLGA2, OCIAD1, MICOS13, ATP6V1G2, BEX3, PSMC4, UBE2M, TMEM208, SEZ6L2, CAMLG, CREB3, FDPS, MED10, AURKAIP1, LIN7B, CALY, LRRC59, CDKN2D, PSMA5, SPINT2, TTC3, TCEAL7, SRP54, ACBD3, SEC61B, TRAPPC1, GNG3, LSM3, CRIPT, ARF4, ARPC3, STMN2, YIPF2, EID1, SEC61G, MFSD2A, CD24, CAMK2N2, BEX1, COPE, TERF2IP, LSM7, FAM177A1, HM13, BEX5, GNAS, SELENOM, RABAC1, DAD1, MLF2, ATP5MC1, PRELID1, KDELR2, RAB3A, APLP1, TMED3, YIF1A, TIMM17B, MRPL55, ARF1, MDH1, SQLE, SERF2, DRAP1, VDAC2, HERPUD1, TUBB2A, ATP6V0B, FDFT1, BASP1
Column: 41467_2021_24358_MOESM7_ESM.xlsx-cluster_signatures-21_n
Caption: were consistently present in all case- and control-derived organoids (Fig. S1H and Supplementary Data **4**)  Supplementary data 4

Genes (99): CFAP276, MAPK15, MORN2, LYPLA2, UQCRB, FTH1, IFT22, CLIC6, RBP1, EFHC2, ROPN1L, KLHDC8B, CIBAR2, RSPH1, HSBP1, CXCL14, EEF1A1, CIMAP1B, CCDC146, CIB1, FBXW9, DRC1, MRPS6, LRRIQ1, SERF2, MLF1, CFAP210, TAGLN2, HOATZ, DNALI1, CIMAP3, RPL41, ZMYND10, YBX3, MYL12A, TTR, ARMC3, CFAP144, GRAMD2B, GSTP1, CFAP96, COPRS, PIERCE1, SPA17, CETN2, HTR2C, SLC13A4, EFHC1, DYNLT5, CA2, MLLT1, UBXN11, SPEF1, CFAP95, RPGR, CLMN, GNG5, FOLR1, IGFBP7, KCNK1, CFAP90, ATP11C, TPPP3, IFITM3, SERPINF1, CLDN5, POLR2L, CAPSL, TEKT2, DRC9, KIF9, ANXA2, MEST, FAM81B, DYNLRB2, RIBC2, CYSTM1, SPAG8, TMEM14B, SPMIP6, DPCD, CCNO, PCP4, CLXN, TEKT1, SPAG6, CFAP52, RARRES2, RSPH9, CFAP126, RSPH4A, CCDC170, CAPS, TUBB4B, TMEM14C, DNAAF1, FOXJ1, FANK1, CFAP45
Column: 41467_2021_24358_MOESM7_ESM.xlsx-cluster_signatures-22_n
Caption: were consistently present in all case- and control-derived organoids (Fig. S1H and Supplementary Data **4**)  Supplementary data 4

Genes (99): BMPR1A, MT-ATP6, OAF, NAP1L1, SDK2, GNAI2, OTX1, HADHB, DKK3, SYNE2, ID1, MSI2, FGFR1, ID2, TSC22D4, HEY1, C1QL1, PON2, LSAMP, EFHD1, SEPTIN9, DOK5, NCAN, TMEM123, F3, CLU, PLP1, PTPRZ1, GPM6B, LMO2, MT-CYB, PDLIM4, TCIM, GPC4, CRIP2, BMPR2, LTBP1, PRDX6, ID3, DLK1, ID4, CNN3, CXCR4, SLC35F1, COL9A2, QKI, TTYH1, SEMA6A, NUDT4, PTN, PHLDA1, METRN, MSX2, TNC, RAB13, IQGAP2, CSPG5, CDON, CXXC5, FBLN2, HADHA, DBI, MT-CO3, COL9A3, SOX6, SAMD11, MT-CO1, SMAD9, ANXA2, SCRN1, GLUL, PEA15, SPARC, SOX2, CXCL14, SLC16A1, LGALS3, NES, SEZ6L, LIX1, FABP7, HIPK2, FAT1, CD9, GFAP, CRYAB, MYO10, SOX9, SPARCL1, VIM, UNC5B, MT-ND3, SPHK1, ATP1B2, LHX2, NOG, SAT1, LRP4, IL11RA
Column: 41467_2021_24358_MOESM7_ESM.xlsx-cluster_signatures-23_n
Caption: were consistently present in all case- and control-derived organoids (Fig. S1H and Supplementary Data **4**)  Supplementary data 4

Genes (100): ITGB1, PDIA6, CD47, ECE1, NEBL, TIMP2, SLC1A4, SPARC, SERPINI1, SIPA1L2, SLIT2, UBL3, LAMP1, CHPF, SULF2, PTTG1IP, CDH11, CD109, CTSB, SPOCK2, GOLIM4, HSPA5, DSG2, EMP3, ALCAM, COL23A1, P3H4, PSAP, SLC7A11, NES, SHH, FLNA, COL4A1, SPON1, SERPINH1, LRP2, APLP2, CANX, PPP1R14C, HTRA1, CELSR2, GPM6B, PON2, DST, FOXA1, TSPAN5, F2R, FKBP10, ANXA5, JAG1, LRIG1, SEMA3C, TTYH1, PREX1, NTN1, SAT1, EDNRB, NTRK2, FLNC, LHFPL6, ANXA2, PLOD2, VIM, C1orf198, FGFR3, SORBS2, KLHL5, THSD4, NFE2L1, JAM2, MYOF, QKI, SEMA5B, ANXA1, VMP1, ADAM9, MLC1, SLC2A1, FNDC3B, LAMP2, MRC2, OLFML2A, GRIN2A, COL5A2, STC2, DKK3, SCD, LIFR, DDR1, NEFL, LMCD1, CRISPLD1, HLA-A, CXCL12, SLIT1, APP, ADGRV1, PDLIM3, OLFML2B, CALU
Column: 41467_2021_24358_MOESM7_ESM.xlsx-cluster_signatures-24_n
Caption: were consistently present in all case- and control-derived organoids (Fig. S1H and Supplementary Data **4**)  Supplementary data 4

Genes (99): RSPO3, PEA15, COL6A2, COL6A1, BAALC, HLA-A, ZNF521, CD99, GLIS3, QKI, FJX1, ITM2B, GPM6B, CD9, ATP1A2, LAMP2, ACTN1, ADD3, LRP10, PFN2, DST, IGFBP5, CAVIN1, ATP2B1, HTRA1, TIMP2, ITGA6, S100A11, LPL, CDH2, FSTL1, PTN, CANX, LGALS1, CCDC80, COL4A5, ATP1B2, ZFP36L1, MDK, ZFHX4, PLTP, TPBG, COL1A2, TRH, ANXA2, SPARC, AEBP1, EFNB3, CTNNA1, TMED10, RFX3, HES1, PLAGL1, PALLD, SPARCL1, IFITM3, MAF, CHPF, SOX9, APOE, ADAMTS3, WLS, PLP1, PRCP, LAMB2, CDH6, PSAP, CTSB, SERPINH1, SLIT2, NR2F2, MEGF10, IL17RD, SDC2, PDIA4, NES, ZNF503, SAT1, ITM2C, NTRK2, BTBD17, MARCKS, ZIC4, LAMP1, BAMBI, LHFPL6, PSAT1, NR2F1, FN1, ZIC2, PON2, ADGRV1, LDLRAD3, SPRY1, CLU, WNT5A, ZIC1, TTYH1, COLGALT2
Column: 41467_2021_24358_MOESM7_ESM.xlsx-cluster_signatures-25_n
Caption: were consistently present in all case- and control-derived organoids (Fig. S1H and Supplementary Data **4**)  Supplementary data 4

Genes (98): FBN1, MRC2, PMEPA1, ANXA5, CD59, ITGA11, OSTC, CTHRC1, FAM114A1, TPM1, FLNA, COL4A2, KDELR3, COL6A2, TPM4, PRSS23, IFITM3, CD151, COL4A1, PTK7, S100A6, SPARC, WWTR1, CALR, MFGE8, HLA-A, TGFBI, CLIC1, ITGB1, RBMS1, CCN2, COL5A1, CALD1, TPM2, LOXL2, TAGLN, S100A10, ADAM12, HTRA1, TIMP1, FNDC3B, COL5A2, CTSB, COL1A1, VCL, FSTL1, SHC1, CDC42EP5, DCBLD2, LAMB1, CYP1B1, MMP14, COL6A1, LOX, COL1A2, CALU, P4HA2, RRBP1, IQGAP1, RUNX1, IGFBP3, FKBP10, CCL2, MMP2, BGN, PLAU, LPP, MYH9, LTBP2, S100A11, COL18A1, NT5E, CAVIN1, CCN1, ANXA1, IGFBP7, CD63, AKAP12, MYL9, IER3, B2M, TNFRSF12A, ZFP36L1, WNT5A, ANXA2, LGALS3, SERPINH1, LMAN1, FN1, HSPG2, VIM, ACTN1, LMNA, PDGFRB, CD44, TAGLN2, LGALS1, SERPINE1
Column: 41467_2021_24358_MOESM7_ESM.xlsx-cluster_signatures-26_n
Caption: were consistently present in all case- and control-derived organoids (Fig. S1H and Supplementary Data **4**)  Supplementary data 4

Paper: PMC8410758 (part 2 of 2)
